Paper: PMC7951908
Gene lists read by software from the paper's tables and supplementary files (Rummagene). Names were converted to human gene symbols, whatever the organism studied; row order is not kept.

Column: pone.0247277.s005.xlsx-final_maf_virusstat_GLYCO-Unnamed_3
Caption: across serotypes are provided as supplementary tables for the NxS/T (S1 Table) and glycogene (**S2 Table**)  Glycogene nsSNV utilized in analysis.(XLSX)  Click here for additional data file
Genes (291): A4GNT, ABCF1, ABO, ADGRE1, AGA, AHSG, ALG1, ALG2, ALG3, ALG5, ALG6, ALG8, ALG9, ANAPC5, APH1B, ARSA, ARSB, ARSD, ARSF, ARTN, ASAH1, ASAH2, ATRN, B3GNT3, B3GNT4, B3GNT5, B4GALNT2, BCAN, BMP10, BMP4, BMP5, BMPR2, BPHL, C1GALT1, CANX, CCL11, CCL13, CCL15, CCL16, CCL22, CCL24, CCL25, CCL27, CCL8, CCR7, CCR8, CCR9, CD207, CD248, CD302, CD48, CHGA, CHRD, CHST10, CHST12, CHST13, CHST2, CHST5, CHSY1, CLC, CLEC1A, CLEC2D, CLEC3B, CLEC4A, CLEC4C, CLEC4E, CLEC4F, CLEC4G, CLEC6A, CLEC7A, CNPPD1, COG2, COG3, COG4, COG5, COG6, COG7, COG8, COL9A2, CSF1R, CSF2RB, CSF3R, CTBS, CTNS, CX3CR1, CXCR1, DDX5, DGCR2, DLL3, DPAGT1, DPM1, DSEL, EEF2, EGF, FAU, FCER2, FCRLA, FGF20, FGF23, FGFR4, FIBP, FLT3, FMOD, FREM1, FUCA1, FUT1, FUT2, FUT6, FUT7, FUT8, FZD6, GAA, GALC, GALK2, GALNT1, GALNT2, GALNT4, GALNT8, GALNT9, GALT, GBGT1, GCNT1, GCNT2, GDF15, GFRA1, GFRA2, GLCE, GM2A, GPC1, GPC5, GPC6, GUSB, HAS3, HDLBP, HEXB, HGF, HK3, HPSE, HPSE2, HS2ST1, HS3ST1, HS6ST3, HSPG2, HYAL1, HYAL2, HYAL3, HYAL4, ICAM1, ICAM3, IFITM2, IFNA2, IFNGR1, IFNGR2, IFT172, IGF1, IGF2R, IGFBP3, IK, IL10RA, IL12B, IL12RB1, IL16, IL17F, IL17RA, IL18R1, IL19, IL2RB, IL3, IL36G, IL36RN, IL37, IL4R, IL5RA, IL6ST, IL9, JAG2, JTB, KARS1, KHK, KLRB1, KLRF1, KLRG1, LAMP3, LARGE1, LCT, LEPR, LGALS2, LGALS3, LGALS4, LIFR, LIPA, LTA4H, LY75, MAN1A1, MAN1B1, MAN1C1, MAN2A2, MANBA, MBL2, MCOLN2, MFNG, MGAT1, MGAT4B, MGAT5B, MPL, MRC2, MST1, MST1R, MSTN, MUC1, MUC13, MUC16, MUC17, MUC4, MUC5B, MUC6, MUC7, NAAA, NANS, NDST2, NDST4, NEU2, NEU4, NOTCH3, NOTCH4, NRG1, OLR1, OSMR, OVGP1, P3H1, PAPSS2, PARK7, PDGFD, PGM1, PIGB, PIGC, PIGP, PKD1L2, PLA2R1, PMM2, PODXL, POFUT1, POFUT2, POFUT3, POMT1, PRG3, PRG4, PSEN2, PSPN, PTCH1, PTCH2, PTPRT, PTPRZ1, RPL32, RPL8, SART1, SART3, SDC2, SDC3, SDC4, SELE, SELL, SELP, SELPLG, SFTPD, SGSH, SMO, SMPD1, SPAG7, SPOCK1, SPOCK2, SPOCK3, STARD7, SULT1C4, TGFB1, TGFBR3, THBD, TIMD4, TMSB10, UGDH, UGGT2, UGT2A1, UGT2B4, UGT8, VCAN, WNT16, WNT2B, WNT8B, WNT9B, XYLT1, ZNF146

Column: pone.0247277.s004.xlsx-final_maf_virusstat-Unnamed_4
Caption: rare alleles, and MAF across serotypes are provided as supplementary tables for the NxS/T (**S1 Table**)  NxS/T nsSNV utilized in analysis.(XLSX)  Click here for additional data file
Genes (236): AASDH, ABCB8, ACADS, ACCS, ACTL9, ADAT1, ADGRF1, ADGRG6, AKAP13, AKNAD1, ALG11, ALPK2, ANKMY1, APPBP2, ARL14, ARSA, ASB17, ATM, ATR, BEND7, BPIFB3, BPIFB6, BRCA1, BTD, CABIN1, CASQ1, CD1C, CD244, CD52, CERS4, CFAP46, CHIA, CHST9, CIMAP3, CLEC4F, CNST, CNTF, CNTN1, CPAP, CPO, CR1, CRB1, CRTC3, CSF3R, CSTL1, CTSG, DAPL1, DCHS2, DDX60L, DECR2, DHX37, DIP2A, DIS3L, DNAH2, DNAH3, DOK2, DPP10, DRC5, DSPP, E2F3, EEPD1, EFR3A, EIF3J, ELL2, ELOVL3, ERV3-1, FANCI, FAT3, FBXW12, FCN2, FLNB, GANC, GDPD4, GLT1D1, GLT8D2, GOLGA1, GOLGA4, GPR142, GRHL1, HRG, HSPB9, HTT, IFI44L, IFIH1, IGF1R, IGSF10, IL18BP, IL31RA, INPP5B, INSC, ITGAE, ITGB5, ITPR3, KCNH5, KDM3B, KEL, KLHL41, KLK11, KLRC4, KNL1, LAMC3, LAMP1, LBR, LEPR, LGR6, LRIT3, LRR1, MAN2B1, MAN2B2, MANEAL, MANSC1, MAP3K1, MCPH1, MORC1, MRPL39, MUC16, MUC17, MYBPHL, MYC, MYH7B, MYO19, MYO3A, MYO7B, MYPN, NCAM2, NCOR2, NDUFS1, NEB, NLE1, NOL10, NOL8, NSD1, OPRM1, OR10X1, OR13G1, OR2A12, OR51B4, OR51E1, OR8U1, OR8U3, OTUD3, PABPC3, PANX3, PAPOLB, PAPPA, PARD3, PARP4, PCBP4, PCM1, PDGFRL, PDILT, PIGB, PKD1L1, PKHD1, PLD2, PNPLA7, POLN, POLR1G, PRAC1, PRDM10, PSG6, PTK2B, PTPRB, PTPRC, PTPRZ1, PUS3, QRFPR, RAB23, RELN, RFX2, ROBO1, RPGR, RPS14, SAMD9, SCAPER, SEMG2, SFTA2, SH3TC1, SH3TC2, SHBG, SHC3, SKIC2, SLC5A4, SLC5A6, SLC66A1, SLC6A5, SMCR8, SNAPC4, SORL1, SOWAHB, SP100, SP140L, SQOR, SSPN, STK10, SV2C, SYNPO, SYT4, TAAR8, TACR1, TAS2R4, TDRD5, TET1, THADA, TIPIN, TMC7, TMED6, TMEM26, TNRC6A, TOPAZ1, TSEN54, TSPAN7, TTLL10, TTN, TUBD1, TULP2, UGT1A3, UMODL1, USH2A, USPL1, VCAN, VPS13C, VPS13D, WDR19, WDR88, XIRP2, YME1L1, ZAN, ZBBX, ZFP64, ZFYVE1, ZNF559, ZNF624, ZNF782, ZSWIM2, ZZEF1
